Paper: PMC13783229
Source: Rummagene, which extracts columns of genes from supplementary tables. Genes are given as human symbols even where the study used another organism, and not in the table's order.

Column: mmc2.xlsx-Table_S4-Table_S4_List_of_211_stable_genes_with_different_promoter_coverages_associated_with_PAS
Genes (145): ABCB10 ACTL7B AGRN AMY2A API5 ATG9B ATP6V0A1 BCDIN3D C11orf98 C1GALT1C1 C2orf72 CARF CCDC60 CCL2 CCL24 CCR9 CCT3 CCT6B CD177 CDKL4 CEP192 CFAP418 CGB7 COMTD1 COQ3 COX10 CXCL5 CYP4F8 DDX23 DENND5B DHRS12 DPP7 DRC5 DTL DTWD1 ESPL1 EYS FAM133B FAM241B FOXB1 FZD5 GINS4 GLCE GLOD4 GLTPD2 HDHD5 HERC4 HIPK1 HPRT1 HRG HSPB7 IGSF23 IL3 ITGA4 IZUMO1 KCTD3 KCTD5 KLF6 KLK10 KRT33A KRT6C LBHD1 LCE1B LPCAT3 LRRC40 LYZL2 MAPK10 MAST4 MC4R MCRS1 MDP1 MRPL35 MRPS30 MTCL2 MYCL NECTIN4 OR10G9 OR4E1 OR4N2 OR51M1 OSTN PAG1 PAH PCDH11X PCDHB15 PDRG1 PFN1 PKDCC POLD3 PRAMEF1 PRAMEF13 PRAMEF14 PRR14L PRUNE1 PTN RALYL RASGRF1 RBFOX2 RBM23 RPIA RRAGC SDC2 SELENOW SELPLG SEMA3C SETMAR SGO1 SLC22A24 SLC35E4 SLC38A10 SLC39A5 SLC4A3 SNX1 SPANXN2 SPEM2 SPINK4 SPTSSA SRSF1 TAGLN3 TBR1 TCF7L1 TRAPPC6B TXNDC9 UPK1A UPP1 UQCRFS1 VCAM1 VCF1 VIP VSTM4 VWDE WDSUB1 WNT10B ZBTB10 ZC3HAV1 ZCCHC3 ZDHHC6 ZFP14 ZMYM6 ZNF16 ZNF260 ZNF385B ZNF75D ZNF774 ZNRF4
